Paper: PMC4494960
Source: Rummagene, which extracts columns of genes from supplementary tables. Genes are given as human symbols even where the study used another organism, and not in the table's order.

Column: oncotarget-06-12587-s003.xlsx-Sheet1-Table_S2
Caption: that were tightly linked to MYC expression levels in those patients (Figure 1B and **Table S2**)
Genes (172): ABL2, ACTR3B, ADSL, AGK, AGO2, AK2, ALKBH2, ASNS, BCS1L, BZW2, CCT3, CEP104, COA1, COX5A, CS, CSKMT, CSNK1E, CYC1, DDX56, DENND11, DESI1, DKC1, DNAJA3, DNAJC11, DNMBP, DUS1L, EEF1G, EEF2KMT, EIF2B4, EIF3B, EIF3D, ELOA, FAM86B1, GABRB3, GCN1, GRAMD1A, GTF2I, H2AC7, HIPK2, HIRA, IMPDH2, INTS3, KDM1B, LANCL2, LARP1, LMBR1, LMTK2, LRATD2, MAML3, MAP4K4, MARS2, MAZ, MCM7, MCTS2, MDH2, METAP1D, MRPL37, MRPS2, MRPS25, MRRF, MTHFD2, MYC, NADK, NCOA5, NISCH, NME1, NME1-NME2, NME2, NOA1, NOP14, NOP16, NUP205, PABPC4, PAXIP1, PCGF1, PDCD11, PDPK1, PEDS1-UBE2V1, PI4KA, PKN1, PMPCB, PMS2, POLD2, POLR1A, POLR1B, POLR1C, POLR2F, POLR2H, POLR3A, POM121, POM121C, PPAT, PPP1R10, PPP1R14B, PRKCD, PRRC2B, PTK2, PTPN3, PUS7, QTRT1, RACK1, RALGDS, RCC2, RFT1, RINT1, RNPS1, RPL12, RPL13A, RPL14, RPL15, RPL18, RPL18A, RPL19, RPL35, RPL35A, RPL36, RPL37A, RPL8, RPLP0, RPS16, RPS17, RPS2, RPS21, RPS3, RPS5, RPS7, RPS9, RPSA, RPSA2, RPUSD4, SF1, SH2D4A, SH3RF1, SLC25A6, SLC7A1, SMARCA4, SND1, SRM, STRIP1, STYXL1, SUN1, TATDN2, TBC1D14, TFB2M, TIMM8B, TKT, TMEM69, TRAP1, TRIM27, TRRAP, TRUB2, TSEN2, TTLL12, TXNRD3, UBAP2, UBAP2L, UBE2H, UBN2, UCK2, UQCRH, VAV2, WARS2, WDR12, WDR3, WDR5, WDR75, WDR77, XPO5, ZBED4, ZDHHC9, ZNF3, ZNF800

Column: oncotarget-06-12587-s002.xlsx-LNCaP_MYC_Microarray-Table_S1
Caption: (http://genecodis.cnb.csic.es/) on the 266 genes significantly upregulated by MYC overexpression at both time points (**Table S1**)
Genes (241): ABCE1, ABCF2, ADM2, ADSL, ADSS2, AEN, AGPAT5, AJUBA, ALDH18A1, ALG3, ALKBH2, ANGEL1, APEX1, ARIH2, ASNS, ASNSD1, ATAD3B, BHLHE40, BID, BOD1, BOP1, BRIX1, BYSL, BZW2, CAD, CARS1, CCDC86, CDCA7, CEBPB, CEBPG, CHCHD4, CMTM7, COA7, COQ8A, COX10, CYB5D1, CYP2J2, DCTPP1, DDIT4, DDX10, DDX21, DDX31, DHX37, DKC1, DLL3, DMAC1, DNAAF5, DNAJA3, DPH2, DUS3L, EBNA1BP2, ECE2, EEF1B2, EEF2KMT, EIF4EBP3, ELP2, ELP3, ENTR1, EPRS1, ESYT1, FAM86B1, FANCE, FASTKD4, FERMT1, FLAD1, GAL, GALNT18, GAR1, GART, GEMIN4, GEMIN5, GNL3, GPATCH4, GPD1L, GPT2, GRPEL2, GTPBP4, HAUS7, HEATR1, HILPDA, HK2, HSPA9, HSPE1, IGFLR1, IMPDH1, INO80, IPO5, JPH1, KICS2, KLF11, LGI2, LLPH, LRRC8D, LSM10, LTBP3, LTV1, LYSMD2, MAK16, MAT2A, MCRIP2, METTL1, MIEF1, MKKS, MMACHC, MMS19, MOCOS, MPHOSPH10, MPZL2, MRPL34, MRPL4, MRPS12, MRPS17, MTERF3, MTFP1, MTHFD2, MYBBP1A, NABP1, NAT10, NDUFAF2, NDUFAF4, NIFK, NLN, NOL11, NOL6, NOLC1, NOP16, NOP2, NOP56, NOPCHAP1, NPM3, NR2C2AP, NTHL1, NUCLEOLIN, NUP35, OGFOD1, PA2G4, PAICS, PAK1IP1, PDXK, PDXP, PER2, PFAS, PHB1, PMM2, POGK, POLE3, POLR1E, POLR3K, PPAN, PPAT, PRKAR1B, PRKDC, PRMT3, PRNP, PSAT1, PSMB10, PSPH, PUM3, PUS1, PUS7, PWP1, QSOX2, QTRT2, RAB3IL1, RANBP1, RAP1GAP2, RCC1, RCC2, RCL1, RCN3, REXO4, RPF2, RPIA, RPP40, RPS24, RRP12, RRP15, RRP7A, RRP9, RRS1, RXYLT1, SERBP1, SIAH2, SIGMAR1, SLC12A9, SLC25A15, SLC25A19, SLC25A22, SLC25A26, SLC29A1, SLC35F2, SLC39A14, SLC3A2, SLC5A6, SLC6A9, SLC7A1, SLC7A2, SMPDL3B, SRFBP1, SRPRB, STEAP3, TAP2, TEAD4, TFB2M, THEM6, TIMM10, TIMM44, TMEM43, TNPO2, TOMM5, TRMT1, TSEN2, TTF2, TTYH2, TUB, UBIAD1, UCK2, ULBP1, URB2, UTP14A, UTP4, VGF, WDR12, WDR36, WDR4, WDR43, WDR46, WDR74, WNT10B, XPO4, XPO5, YARS1, YBX3, YDJC, ZDHHC23, ZFAND1, ZNF485, ZNF511, ZNF593, ZNF770, ZNHIT6
